Paper: PMC3654702
Source: Rummagene, which extracts columns of genes from supplementary tables. Genes are given as human symbols even where the study used another organism, and not in the table's order.

Column: ECAM2013-184367.pdf-2-Unnamed_0
Genes (9): RPS13, RPS18, RPS20, RPS19, RPS17, RPS21, RPS23, RPS15, RPS16
